Gene lists read by software from the paper's tables and supplementary files (Rummagene). Names were converted to human gene symbols, whatever the organism studied; row order is not kept.

Genes (5): DUSP1, FABP4, ITSN1, PDGFA, STAT3
Column: ncomms7169-s1.pdf-4-Gene_name
Caption: Supplementary InformationSupplementary Figures 1-10, Supplementary Tables 1-3, Supplementary Methods and Supplementary References

Paper: PMC4351621
